Source: Rummagene, which extracts columns of genes from supplementary tables. Genes are given as human symbols even where the study used another organism, and not in the table's order.

Genes (9): CD274, CD34, KRT7, SALL4, SMARCA2, SMARCA4, SMARCB1, SOX2, TTF1
Column: 12957_2025_3839_MOESM1_ESM.docx-0-Antibody

Paper: PMC12096594
